Paper: PMC12855827
Source: Rummagene, which extracts columns of genes from supplementary tables. Genes are given as human symbols even where the study used another organism, and not in the table's order.

Column: 41525_2025_Article_539.nxml-Table_3-Gene
Genes (9): GPBAR1, FTCD, HABP4, SPPL2C, CARS1, BDP1, KRT37, OR5T2, SLC12A7

Column: 41525_2025_539_MOESM1_ESM.pdf-0-Gene
Genes (11): SPPL2C, HABP4, DDX53, OR5T2, KRT37, CLTRN, CARS1, FTCD, SLC12A7, GPBAR1, BDP1

Column: 41525_2025_539_MOESM1_ESM.pdf-1-Gene
Genes (14): MCC, MAP3K15, ACTN2, CHD6, USP17L10, BOC, NF1, PAX2, CARS1, AMY1B, PWP2, KIAA1217, POLR3F, ZNF532

Column: 41525_2025_539_MOESM1_ESM.pdf-2-Unnamed_0
Genes (21): HABP4, PSPH, ENTREP3, USP17L10, CCDC125, SLC12A7, GCC2, SLC27A3, OR5T2, CARS1, PRAMEF2, GPBAR1, EIF4G1, BDP1, FOXD4L1, SLC9B1, PABPC3, PYCR3, SCRIB, OCLN, NPY4R

Column: 41525_2025_539_MOESM1_ESM.pdf-3-Unnamed_0
Genes (16): NMRAL1, OR10H1, GRK1, CLTRN, AATF, FTCD, PABPN1L, DDX53, RILP, NPEPPS, CNN2, CES1, KRT37, MLLT6, SPPL2C, CORO7

Column: 41525_2025_539_MOESM1_ESM.pdf-5-Unnamed_0
Genes (10): CARS1, CEMIP2, OR5T2, DDX53, SPPL2C, GPBAR1, HABP4, BDP1, FTCD, KRT37

Column: 41525_2025_539_MOESM1_ESM.pdf-6-Unnamed_0
Genes (11): BOC, ACTN2, MCC, KIAA1217, MAP3K15, PAX2, CARS1, PWP2, CHD6, POLR3F, NF1

Column: 41525_2025_539_MOESM1_ESM.pdf-8-Unnamed_1
Genes (11): SPPL2C, KIAA1217, HABP4, GPBAR1, FTCD, CARS1, KRT37, DDX53, OR5T2, BDP1, SLC12A7
